Paper: PMC2774697
Gene lists read by software from the paper's tables and supplementary files (Rummagene). Names were converted to human gene symbols, whatever the organism studied; row order is not kept.

Column: 1471-2199-10-100.nxml--Gene_Symbol; 1471-2199-10-100.nxml--Normfinder; 1471-2199-10-100.nxml--Unnamed_3
Caption: Real-time PCR using the Roche Lightcycler 480 (Roche) was performed on 1**5**  Characteristics of gene specific real-time PCR assaysGene symbolDNAJC17HDAC1RANBP10CNOT7ACTR1ABBS2SUZ12ZNF131SLC30A6C2ORF29Literature derived genesRPS9UXTGAPDHPPIARPS15AGene of interestOXTR
Genes (14): ACTR1A, BBS2, CNOT7, DNAJC17, GAPDH, HDAC1, PPIA, RANBP10, RPS15A, RPS9, SLC30A6, SUZ12, UXT, ZBTB35

Column: 1471-2199-10-100.nxml--Experimentally_derived_genes
Genes (15): ACTR1A, BBS2, CNOT7, DNAJC17, GAPDH, HDAC1, OXTR, PPIA, RANBP10, RPS15A, RPS9, SLC30A6, SUZ12, UXT, ZBTB35
